Paper: PMC8222045
Gene lists read by software from the paper's tables and supplementary files (Rummagene). Names were converted to human gene symbols, whatever the organism studied; row order is not kept.

Column: 11356_2021_Article_12784.nxml--Well
Caption: dominant flow direction from south to north, as indicated by the water levels (Fig. **1**)  Description of installed groundwater wells around the waste deposit (Blomquist and Ekholm 1997; Holm et al. 2005)G1G2G3G4G5G6G7G8G9G10G11
Genes (7): BAG6 C6orf47 CLIC1 GPANK1 MSH5 PRB3 WHR1
